Source: Rummagene, which extracts columns of genes from supplementary tables. Genes are given as human symbols even where the study used another organism, and not in the table's order.

Genes (58): AIM2 APIP BAK1 BAX CASP1 CASP3 CASP4 CASP5 CASP6 CASP8 CASP9 CHMP2A CHMP2B CHMP3 CHMP4A CHMP4B CHMP4C CHMP6 CHMP7 CYCS DHX9 ELANE FOXO3 GPX4 GSDMA GSDMB GSDMC GSDMD GSDME GZMA GZMB HMGB1 IL18 IL1A IL1B IL6 IRF1 IRF2 NAIP NLRC4 NLRP1 NLRP2 NLRP3 NLRP6 NLRP7 NLRP9 NOD1 NOD2 PJVK PLCG1 PRKACA PYCARD SCAF11 TIRAP TNF TP53 TP63 ZBP1
Column: Table2.XLSX-Sheet1-ID
Caption: Click here for additional data file

Genes (5): CASP4 CASP9 GAPDH GSDMC IL1A
Column: Table3.DOCX-0-Name
Caption: Click here for additional data file

Paper: PMC9081442
